Gene lists read by software from the paper's tables and supplementary files (Rummagene). Names were converted to human gene symbols, whatever the organism studied; row order is not kept.

Genes (12): BCL6, PARP9, SERPINA3, ZFP36, IRF1, SERPINB4, MUC1, CCL2, CEBPD, STAT3, SOCS3, SLC2A3
Column: 12964_2025_2101_MOESM1_ESM.pdf-5-Gene

Genes (6): MAFF, SOD2, MMP3, MCL1, THBS1, SOCS3
Column: 12964_2025_2101_MOESM2_ESM.pdf-5-IL6

Paper: PMC11834474
